Paper: PMC7915371
Source: Rummagene, which extracts columns of genes from supplementary tables. Genes are given as human symbols even where the study used another organism, and not in the table's order.

Column: cells-10-00348.nxml--Cytokine
Genes (5): IL10, IL17A, IL18, IL22, IL6
